Paper: PMC9933378 (part 2 of 2)
Gene lists read by software from the paper's tables and supplementary files (Rummagene). Names were converted to human gene symbols, whatever the organism studied; row order is not kept.

Column: 13567_2023_1144_MOESM6_ESM.xlsx-5-No_genes_in_cluster
Genes (365): ATOSA, KCTD15, PRKG1, SH3PXD2B, SLC39A6, BICD2, GALNT2, ANKIB1, SLC39A10, DGKE, WDR37, ARHGEF6, PDE10A, LMBR1, SLC9A9, RADX, FYCO1, GOLGA1, ABCC4, SMARCC1, DGCR8, STK38, PIK3CA, NELL1, YPEL1, HDGFL3, PYGO1, JAKMIP2, EIF4G3, IQCE, DVL1, NEK11, VAV2, ARFGEF2, DGKI, UBR1, RAI1, MLLT1, MDFIC, F5, MIGA2, HOOK3, BMERB1, RBSN, MTMR8, PKD2, DCBLD2, RUNX1T1, DENND5A, TMEM67, ESYT2, BBX, MAPK15, AFG1L, GPR137C, DLC1, C5orf24, DCX, IFT140, RPS6KA3, VANGL1, SELENON, VCL, RCOR1, YAP1, GALNT16, TAOK1, HECW2, CD99L2, KIAA1549, CAMK2D, TTYH3, ECM2, DICER1, TBC1D32, DENND4A, TMEM181, XRCC5, SNX18, SIK2, SMAD3, SBNO2, PDE7B, BCL9L, AFF4, SASH1, MAST2, TRPM3, GYPC, PREX1, CLIP2, WTIP, SMAD9, GLI3, PLXDC2, R3HDM1, LRCH2, SIN3B, ADAMTSL3, GPRIN3, CELF2, SLC25A19, IL6ST, ADAMTS13, GABBR2, IDE, ZNF516, EBF1, P2RY12, ASXL3, ADAMTS17, CAMSAP1, ST6GALNAC3, ROR2, DNAAF1, FOXO6, TNKS2, KLF7, SCAMP1, TMTC4, CLVS2, SH3BP4, TULP3, SOCS5, SEMA3A, BIN1, PBX1, TRPS1, RBMS1, RBFOX2, SH3RF3, LARGE1, TBL1XR1, ARHGEF28, KIF3C, MED23, MIB1, VSTM4, SH2B3, AREL1, TSPAN4, LTK, PSD3, AAK1, PTPRG, GAB3, STXBP4, B3GALNT2, CUL4B, PHF6, CTIF, SLC46A2, FNBP1, LNPEP, SBF2, ATXN1L, NRK, NRP2, HIVEP3, MAN1A1, MOK, ZFHX4, LRCH3, ARHGAP42, TTC28, WWTR1, ZDHHC15, ZEB1, RAPGEF2, PARVB, PTPRD, TPCN1, AKT3, ZNF518B, DOCK1, SMURF2, ZNF512, FGD6, NRCAM, MIGA1, HS2ST1, LEMD2, ATPSCKMT, ASB7, OGFRL1, GAN, ULK2, RGS9BP, ITPR1, SMAD5, FASTKD1, DIP2B, GPR63, BLTP3B, TSPAN9, TCF3, KLHL36, GFOD1, EPHA3, FAM168B, CEP170, INVS, ADAM23, GPR161, SLC4A7, KLF12, ACSS2, EEF2K, ABI2, ZC4H2, CDK14, MAP4K5, ZCCHC24, TUBGCP5, PLEKHG1, LRIG2, RCOR3, ARL3, TEAD1, SVIL, AKAP5, SWT1, DCLK2, ITSN1, FAXC, PIP4K2B, MANEA, ABCA1, RO60, ST8SIA5, COL15A1, GNB4, AKT1, MAML2, PPM1E, MAN2A1, PKNOX1, PPP1R3D, RILPL1, CCND2, NOX4, HDAC9, KIF5C, MANBA, ANO5, PARG, TECPR1, DYSF, FAM199X, PRKACB, CCNJ, ZDHHC8, EXT2, ARNT2, DSTYK, DNAJC5, SLF2, EOGT, CRKL, CCSER2, AASDH, L3MBTL3, ZC2HC1A, EPS15, CCDC88A, QSOX2, INSYN2A, IPO8, RLIG1, MOSMO, CHSY1, JMJD4, FBXO45, KLHDC10, DCP2, TRIO, ATP11A, CLOCK, BRIP1, CAMK2G, FER, MIDEAS, ZBTB21, RBPJ, CGGBP1, PTPRS, SETD7, TEF, ATP7A, QKI, SYNE3, NF1, PLXNC1, ALS2, NCOA3, TSPAN5, SUFU, ZDHHC1, CD109, INPP4A, PHF20, STK36, TBC1D2B, CSDE1, TPP2, ST8SIA6, KIF21B, TNRC6A, SGPP1, PXDN, TBC1D14, DMTN, SH3PXD2A, LSAMP, POLR3A, RHOJ, ADSS1, FNDC3B, ACSS1, ARHGAP31, GBE1, DYRK3, ATXN1, GJA3, PHEX, FBXO33, CDK17, LZTR1, ZC3H12B, CEP89, RNGTT, EVC, TCTN1, VAT1L, FAM219A, SLC38A1, TMCC2, ANTXR1, KLHL24, WDR19, MALT1, ANKRD50, BICC1, FAM168A, CLCN4, ANKRD52, ZBTB40, ROBO1, MAP4K4, AQR, IL17RA, MINDY4, TTBK2, TRIM32, TCF12, DNAJB4, NEDD4, ZMYND8, SACS, USP20, PLS3, C2CD2, KDM2B, CLSTN2, DCHS1

Column: 13567_2023_1144_MOESM6_ESM.xlsx-6-No_genes_in_cluster
Genes (261): LXN, CHP1, RNF103, DLG3, NHERF4, NT5C3A, CYP46A1, CYB561, SMPDL3B, PYROXD1, GNB1, ADISSP, CHMP2B, ANKRD9, SPATS2, RAB20, PIGS, PEPD, CSNK1G1, SAR1B, C1orf116, EDN2, SLC25A17, SLC5A6, RNF126, RDH10, EPHA1, AEN, TAX1BP3, PDCD10, UBL3, ENSA, PDCD6IP, AGPAT2, PGAP3, DHRS7, PSMF1, HEBP1, BAK1, NHERF1, QRICH1, RHOC, PRUNE1, LACTB2, CDH17, HGS, TJP3, ARMH3, CLINT1, SLC26A11, TMEM200B, CDHR2, GFPT1, HAGHL, ACOX1, ENPP4, MIEF2, PRDX6, PRAG1, TSPAN1, NMI, EDF1, TMEM184A, SLC12A9, HAGH, SIGIRR, TCF7L2, NPEPL1, STXBP3, BEND7, MYH9, GALE, CD2AP, ABCC2, RAB2A, HDIP1, SLC35C1, TOM1L1, PLCD1, ARF5, UBE2L3, IKBKB, ACSL5, KTN1, C4orf33, CYB5A, PURG, KLHL42, LIPI, VTA1, ITGA3, G3BP2, AKR1A1, MSRB1, GIGYF2, CIB1, CTNNA1, SCP2, PINK1, AZI2, MYD88, TMEM9, WIPI2, PTK2B, PEX1, GBA2, UBAC2, NIPA2, FBXO25, FDFT1, WBP2, PGM3, MYO1A, CLRN3, TMEM37, R3HDM4, IDH1, GPR39, ACOT11, MAPK1IP1L, RNF19B, FGF22, ORMDL1, EBP, ATP6V0A1, CNPPD1, SLC9A2, MGST1, EPCAM, RPS27L, ABI1, MPP1, RNF34, ELMO3, NEIL1, JUP, PRPSAP1, FAM8A1, TMEM9B, ANXA7, TOM1, TMC5, GPBP1L1, BSDC1, TAOK3, LAD1, VPS37A, SH3YL1, PRDM4, RAB9A, COPG1, NIPSNAP1, STK11, RTN4, TSPAN15, CHMP5, PHYH, OTUD5, DYNLT3, CASP9, C6orf62, ANKS4B, HERPUD2, HSD17B7, SBDS, RAB5C, STX7, NGEF, SNX4, FAABTP, SCAMP2, AFG3L2, OSGIN1, LPAR5, PLEKHM1, ECH1, CCDC28A, E2F4, ACTN4, CHMP1A, RAB35, GALNT6, PGGT1B, SPRYD3, ITM2B, CCDC97, LMBR1L, TMC6, MAPK13, ZFAND6, CSTB, ZNF706, THNSL2, CHMP2A, POF1B, COMTD1, PGP, SULT1C3, MATK, ZDHHC5, AHCYL1, RIPK1, DNM2, IFT57, C1orf115, DCUN1D1, SLC4A2, ARFIP1, PTGR3, NFE2L1, LPAR6, SLC39A11, ARPC2, ARF6, ZFYVE21, HECTD1, SEC31B, SALL4, GLMP, PPM1A, ATG9A, ACP2, CREBL2, FSTL3, SARAF, TSLIG1, CDKN1B, SMAP1, TSPAN6, TMBIM1, CLTC, SLC5A1, GNB1L, RABEPK, TINAG, WWP2, SYAP1, LPAR3, C8G, SESN1, CTNS, LAMP1, IST1, FAHD1, TMEM41A, SLC25A43, PHOSPHO1, CEPT1, ST14, BAMBI, LITAF, PIGC, DOLK, LMLN, MINDY1, PLA2G7, TICAM1, SPIRE2, RAB11A, OVCH2, ABHD1

Column: 13567_2023_1144_MOESM6_ESM.xlsx-7-No_genes_in_cluster
Genes (246): AFAP1, C11orf87, TM9SF4, GLIS3, LRP1, ADAMTS15, HGF, CACFD1, RCN1, CLMP, VIM, NUAK1, SLC24A2, PCDH19, THBS2, ADPGK, FSCN1, CSGALNACT1, DENND2C, SLC14A2, AGPAT4, SALL3, KANK4, ARSJ, UST, TLR7, CDKN2A, EFR3B, SUN2, PDGFRB, B3GNT9, BCAT1, UAP1L1, PRKCB, OSBPL8, MSN, GPC4, NFIX, PPP1R9B, ADAM12, NOTCH2, RUNX1, TRPV2, PLA2G4A, GJA1, ADAM33, ACP5, ERCC4, PRKD3, UBE2H, GLT8D2, CEP104, PRR16, SLC25A47, HIF1A, FN1, SGTB, CCDC80, PRRX2, FARP1, CD180, EN1, PTPN13, JAM3, TMEM170B, ADAMTSL2, ADAM19, GPR65, KATNAL1, PCDH7, OSMR, SLC1A6, FLRT2, KLHL5, TAF2, FAM110B, RSPO4, IGDCC3, CACNG3, KCTD21, YBEY, CDR2L, C12orf75, POGLUT3, FGF2, ANXA1, MYO1C, TSHZ2, MRC2, ST8SIA4, JPH3, PRELP, LZTS1, LRRN4, C15orf62, LZTFL1, COL5A2, HTR2A, PLOD2, BHLHE41, TRPC6, PRTG, CTNNAL1, CDH11, GFPT2, CSGALNACT2, SYT11, NTN1, BNC2, UGGT1, STK39, MAFB, LHX8, ARHGAP28, GLIS1, SNX8, FZD7, RHOQ, ARL13B, CNTN4, CEP15, NOD1, ACACA, PDGFRL, HSF4, AMOTL1, BEND6, TRAM2, TLL1, MYOF, BACE2, EYA2, HOMER3, PHTF2, FRZB, RAP2A, PRSS35, ITGAV, UNC119B, RDX, SERTAD4, ZNF385D, ATP10D, FHOD3, COL5A1, VCAN, EPDR1, ACER3, SPON1, HMX1, CX3CR1, NAV3, QPCT, TRPM2, PODXL2, HOXC8, MXD4, NEDD1, CEP95, VSNL1, SMOC2, DIPK2A, P4HA3, ARL4C, VASH2, POSTN, ASPH, MMP16, CAPN6, ST3GAL1, FRRS1, MTCL2, GNPDA2, STEAP2, DYNC2LI1, AGPAT3, VGLL3, AGL, ST6GAL2, ANO6, CREB3L1, ELFN1, CTC1, PAM, ITGA4, LRP8, TMEM200C, FYN, MILR1, CHSY3, TMEM268, LDLRAP1, MINPP1, OSBPL5, TWIST1, KIF26A, EVC2, CAPN14, EMILIN2, CAMKV, PTN, ARHGEF10L, UBASH3B, GXYLT2, MPDZ, RFTN1, LCA5, DCN, MATCAP2, EYA4, SEC24D, MMP23B, MXRA8, ACKR2, FGF10, SLC1A2, FOXRED2, ITGA8, SFMBT2, COL12A1, PCDHGC3, RGS20, PLEKHH2, SLC6A15, CACNA1A, PODN, CALHM5, STAU2, PRICKLE1, TSKU, DSE, ANKRD29, RIC3, CERS6, ROR1, ASB9, POGLUT2, FAP, ADAMTS14, IFT122, SETX, RASA3, CKAP4, LOXL2, SLCO5A1, WNT7B

Column: 13567_2023_1144_MOESM6_ESM.xlsx-8-No_genes_in_cluster
Genes (101): SHE, ATP1B4, CD79B, ADGRL4, ROBO4, ACKR5, DYNLT4, KLHL40, S1PR1, APOBEC2, HOMER1, SOX13, HSPA2, MAFA, C8A, LYVE1, NLRC5, RPH3A, KEL, GDF11, G6PC1, WNT2, BATF, TBX1, SMAD1, AXDND1, UNC13C, CPSF4L, GAD2, ZNF366, CPEB2, OPRL1, RD3L, ITGA7, H1-0, NEUROD2, GJD4, HTR7, PODXL, NYX, LMO2, DUSP6, RFESD, WNT6, NPFFR1, CALB1, FOXJ1, PPP1R1C, MPZ, CUBN, TAL1, RHAG, IL12A, TIE1, SEMA3G, VWF, BRD2, MLKL, RUNX3, KLF10, OTX1, SEMA6C, CFAP65, GJA9, EGFL7, NHLH1, SLC6A11, DBH, PLD4, F9, ADAMTS20, GJA8, ACSM5, DMRT1, FAM124B, MRC1, OPN5, CALML3, CFAP45, SLC16A8, OTC, CHD7, INSRR, CACNA1B, CETP, KDR, KLF13, MYCT1, PPP1R15B, FRMD5, TXNDC11, ANK1, EPB42, MATN4, PTPRB, PCSK4, CCM2L, CPXM2, DLL4, INTS6, SLC6A7

Column: 13567_2023_1144_MOESM6_ESM.xlsx-9-No_genes_in_cluster
Genes (141): WDR81, PFN2, SLC68A1, MED31, ZMPSTE24, SLC75A1, MFGE8, BFAR, TRAFD1, KBTBD4, AP1S2, TRAF7, SLC27A4, JKAMP, ARFGAP3, TANK, JPT1, TSPAN3, AMFR, CACUL1, SFT2D1, MFF, WDR45B, P4HB, DENND6B, GPI, RELA, AP3S1, TRAPPC3, NAA60, FURIN, ATP6V1B2, SLC25A46, TAPBPL, GSK3B, PGM1, EXTL3, ME1, RRAGC, STARD5, CLCN7, DPP9, GUSB, RNF14, DPH3, LPCAT3, CYP51A1, LMAN2L, PSMD1, TGM4, SLC66A1, NSDHL, PGD, DDX1, LSS, DDIAS, NUB1, YIPF4, MED16, UBLCP1, SRXN1, TOR1AIP2, IMPA1, CDC37L1, PTPA, TTI1, TMEM50B, NF2, PEX13, ARHGEF11, UHMK1, ARPC5, DHCR24, TYSND1, MIF4GD, TRMT5, COPB2, RHOT2, ATP6V1A, SREBF1, FBXW5, RAB18, TXNDC9, C1orf74, NCSTN, DNAJB2, SURF4, OLFM2, C6orf89, STAT6, SQLE, RNF139, PAPSS1, RPN2, ASCC2, DUSP3, LRSAM1, DDRGK1, SC5D, ACAT2, HPS6, C1orf21, CYFIP1, ZGPAT, RAB11B, WBP1L, FAS, PHYKPL, TCEANC, RAB5B, CLDND1, ACTR3, AP2M1, RAB29, SEC22B, CAPN11, MAP7D1, DHODH, SPTSSA, DEF8, GPAT4, TSLIG3A, RAB7A, FLII, YIPF5, LRRC57, CLXN, RP9, UGDH, ZFYVE19, MFSD12, NLGN2, TPRA1, IGHMBP2, BET1, ABHD13, SPPL3, PCBD1, ABRACL, SENP2, ARHGDIA

Column: 13567_2023_1144_MOESM6_ESM.xlsx-10-No_genes_in_cluster
Genes (127): RPS28, EIF4EBP1, HNRNPDL, RPL21, RPS20, TPT1, PAK1IP1, RPLP1, RPL34, RPS16, MRPL1, IDH2, RACK1, FEV, RPL23A, UBA7, UBA52, RPL13, MLNR, RPS25, KICS2, LSM3, SRSF7, NDUFAF5, SERBP1, U2AF1, PRDX3, ECHDC3, EXOSC3, SNX21, RPL22, RPS15, MRPS2, TRA2B, EIF3D, RPL37A, WDR55, AP3S2, CLPP, RPS21, AIMP1, N4BP3, RPL32, RPS3, SLC6A2, CACYBP, RPL30, RPS4X, UQCC5, RPL27, MEAF6, RPS10-NUDT3, SNRPD3, DTD1, RPS7, NFYC, RPS27A, RPL6, RPS27, RPL37, RPS13, RPL31, EIF3H, LAP3, GHDC, RPL7, RPL24, MSRA, RBM34, RTN4IP1, RPL11, MAK16, RPS8, RPLP0, RPSA, RPL36, ATF4, RPL7A, RIOX1, RRS1, EIF1, PYM1, RPS26, MRPL13, EIF3K, URM1, RPL4, POLR1F, MCUB, SLC25A14, TIMM9, RPL29, RPL35, DAZAP1, RAN, MISO1, PFDN4, C10orf88, RPL12, EEF1A1, CCDC12, RPS24, MYDGF, MRPS10, SKA2, EEF2, EEF1B2, RPS12, RPS17, ALG14, RPS3A, RPL26, RPL3, MRPL32, PABPC1, MTFMT, RPL9, RPS14, RPL27A, RPL10A, RPL15, RPS5, RPS15A, NPDC1, EIF3E, RPS2, LYRM1

Column: 13567_2023_1144_MOESM6_ESM.xlsx-11-No_genes_in_cluster
Genes (105): SNX11, SEC61B, AGFG1, KLHDC2, PPDPFL, MIOS, VAC14, TIRAP, EI24, TCEANC2, MTIF3, OAZ1, TMEM50A, TWF2, TMEM53, CGRRF1, PEX10, CNOT8, GNPTG, TCF25, MED9, UQCC6, ACTR5, COPS5, PDCL3, MUL1, TRAPPC6B, TIMM22, ATG3, PTRHD1, HPGDS, FNTA, LDLRAD1, SLC35E3, DNAJC8, TMEM69, DERL2, CDC123, TBC1D7, ASB13, SLC30A5, SLC25A30, TAB1, REXO2, ERLEC1, TXNRD3, WIPI1, LYRM2, CAPZB, ASPG, C1orf50, POLH, RNF4, MOCS3, BET1L, PIGW, CUL2, TAF8, NUDC, COPS2, DDX49, MAN2C1, ERI1, GDI2, ATP6V1D, PDCD5, TAF12, SPSB3, FASTKD3, UBE2A, CCDC90B, TBPL1, ING4, C18orf21, BRF2, AP4B1, FDXACB1, SPG7, C7orf25, TRMT44, SMCO4, DPH2, LDAF1, UFM1, TMEM60, FBXW2, SNRNP35, FDPS, SRP9, SMYD5, SLC7A6OS, TTC1, TARBP2, MMAB, MORN4, POLR2M, NEMF, PRADC1, PDP1, TRIM3, ZNF410, CSNK2A2, ASNSD1, ANKRD49, STUB1

Column: 13567_2023_1144_MOESM6_ESM.xlsx-12-No_genes_in_cluster
Genes (82): KLHDC1, SRSF1, DNMT3B, DDX20, RGS11, DKC1, LUC7L2, HBEGF, PHLDA2, GPATCH3, ATP2C2, SNAPC5, AAAS, ADCY3, CCKBR, NPM1, PCDH10, AIG1, NGB, SLIT1, GRP, KCNH6, RBM39, METAP1D, DDC, PES1, CLYBL, SLC25A34, SLC38A8, HMGN3, CBX8, HMGN1, DDX10, ZBTB8A, SOCS4, CCNL2, TMCO6, WDR4, NKX6-3, RPL8, RAB3B, CBLN1, CSDC2, LIG3, HNRNPH1, JAKMIP1, FNBP4, KCNE3, FOXA2, GFI1, ZNF326, DBX2, SMARCD2, POLG2, QTGAL, SSBP3, CELF5, HK2, PARN, ANKRD10, DUSP4, BBS2, TIMM10, NIPAL2, OGT, FGF9, RPL5, EIF3L, SORL1, HTR4, TNNI1, BTBD19, S100A13, VWC2, NUFIP1, SLC7A10, CYP27A1, MARCKSL1, KIZ, IER5, AKIRIN2, TLNRD1

Column: 13567_2023_1144_MOESM6_ESM.xlsx-13-No_genes_in_cluster
Genes (93): SLC67A2, NFE2L2, BPNT2, RABL3, DHX8, HMGCR, ACSL4, SNX9, FLVCR1, TOP1, LEPROT, MFAP3, PIGA, REEP5, PAK1, GOLGA5, SREBF2, PPARG, CMPK2, NDRG3, TMEM127, TMF1, D2HGDH, FOXO3, PLEKHM2, APLF, BLZF1, FAM114A1, KLHL10, TBC1D20, TOR3A, ACSL3, SERINC3, ABHD17B, MAPK6, SEC23IP, NFRKB, ARL6IP5, FBXO38, KIF2A, STX12, EIF2AK3, DENND10, DCPH1, ASAH1, KIAA0930, INSIG1, CIB2, L2HGDH, SPATS2L, SDCBP, APP, GPR180, RHBDD2, SDF4, OS9, ZSWIM3, ZYG11B, TNFRSF1A, CHST10, ABTB3, NADK, PLEKHF1, PDXDC1, OGFR, DNAJC16, YPEL5, TBC1D15, MSMO1, TMEM184C, RETREG3, NAGA, TBK1, NHLRC1, ZFYVE1, RAB11FIP3, VPS39, DOK4, MAT2B, DEGS1, RTF1, DPP8, HHLA2, GBF1, LIG4, MAF, MAP3K7CL, VAMP7, SORT1, FBXO48, CDR2, TBC1D8B, BTBD10

Column: 13567_2023_1144_MOESM6_ESM.xlsx-14-No_genes_in_cluster
Genes (75): ACSBG2, ORAI2, ELOVL5, ARL11, LOXL1, DACT1, DDR2, AEBP1, PFKM, MMS19, EDNRA, P3H1, PPFIBP1, SRPX2, SH3GLB2, P4HA1, SLC15A4, B9D1, CALHM2, CCN4, NDST1, CDK15, SVIP, AOX1, ALG12, PRR5, GINM1, CHST3, SLC16A1, INPP5E, TIMP2, CTBP2, LSP1, FKBP9, RNF168, HACD1, PGS1, TXNDC5, PTK7, GPX7, CRLF3, PHF21A, STAU1, SYNDIG1L, PLOD1, EDA, FAM20C, CYP24A1, NEMP2, PLTP, ADAM9, SLC10A7, ETAA1, CMKLR1, POFUT2, ABCC1, SRPK2, FKBP10, WDR54, PTPRA, LRPAP1, ATP1B3, SLC41A2, CLU, CMTM7, CTSK, ATL1, COL6A2, SAXO6, TLCD2, STXBP1, LIPG, MSX1, RGS14, CAPNS2

Column: 13567_2023_1144_MOESM6_ESM.xlsx-15-No_genes_in_cluster
Genes (72): FAM120A, ERLIN2, PLA2G15, RB1CC1, MIEF1, SLC38A6, PLEKHA8, GLG1, CLASP2, EAF1, KBTBD8, MED1, SAP30L, FNDC3A, GRB10, OTUD4, ADAMTS2, BCL2L13, MBTPS2, ZBTB33, EXTL2, RAB11FIP2, SOAT1, SEL1L, TBC1D22A, ULK1, BTAF1, PCMTD2, SH3BGRL2, ENTPD4, LRRC58, RAI14, MYO5A, RALGAPB, NAA25, VCPIP1, MDM2, FUCA2, DCAF5, ATRN, TMEM86A, ELL2, NAPG, FAM91A1, CCDC71, XPC, CREB3L2, NUCB2, PDPR, STAM, MAP3K7, BLTP3A, ARHGAP1, CDS2, HGSNAT, ZMAT3, KIF16B, PLXNA1, ANKFY1, PRR5L, NBAS, REEP3, RAB22A, RAB31, CYBC1, RPAP1, ZFYVE26, EFR3A, SLC36A4, TRIP12, CLDN12, MYO1B

Column: 13567_2023_1144_MOESM6_ESM.xlsx-16-No_genes_in_cluster
Genes (61): ZNFX1, C1orf198, INSIG2, FAM135A, SELENOI, SLC9A3, ABCB9, LASP1, FAM13A, SACK1F, GPT2, SLC38A10, LRRC8B, TRIM25, SPTBN5, ATG9B, SLC35D1, FHIP1A, APOA4, RNF141, EIF2AK2, SLC25A24, VIPR1, SEC22C, SNAP23, APOB, DESI1, MXI1, RASSF6, B2M, HBP1, PLXNB2, CSNK1A1, MOV10, SNAP29, CDS1, ENTPD5, STAT2, STK17B, PNPLA8, TMEM59, STAT1, SEC23A, ZC3HAV1, SLC60A2, ARSB, CIDEA, TMPRSS2, SEMA5B, HIF1AN, PM20D1, APOA1, RAB43, PARP12, SPAG1, CCNG2, ADIPOR2, FAM185A, KIAA0319L, BMP3, SELENOP

Column: 13567_2023_1144_MOESM6_ESM.xlsx-17-No_genes_in_cluster
Genes (35): LAPTM5, PIK3CD, TREM2, KCNAB2, CYBB, PRRX1, BCAN, MARCO, C3AR1, SPI1, CTSC, LCP2, ATP6V0D2, NCF1, GPR34, HRH4, CAMK1G, CSF1R, LY96, IRF5, C1QC, CYTH4, NCKAP1L, IL2RG, MID1, MERTK, BLK, AOAH, P2RY13, ALOX5AP, CIMAP3, CD274, IL18R1, ADAP2, IL16

Column: 13567_2023_1144_MOESM6_ESM.xlsx-18-No_genes_in_cluster
Genes (64): FECH, EDA2R, ASAP1, TADA2B, EEA1, F2R, IL13RA1, KCTD10, TBC1D12, PROS1, DET1, BST1, AMPD3, CAPN10, KDM1B, EXOC6, FBLN1, LAMP2, APBB1IP, HELZ2, RAB3GAP2, SERINC1, TMEM106B, FADD, TMCC1, DAPK1, ACVR2A, RNF170, SEC61A1, CRBN, GMFB, LTBP1, PDCD1LG2, ZFAND3, KCNK5, MOSPD2, SPSB1, RSBN1, ARFGAP1, FHIP2A, PNPLA2, KIF3A, NCEH1, FUNDC2, SCAMP4, SPPL2B, SLC46A3, STXBP5, RAB8B, ANKRD13A, EDEM3, ZER1, SLC13A1, ABHD2, ATP11B, TOM1L2, CYP2U1, CTTN, FAR2, PIK3CG, HIRA, TNIK, POMGNT1, CHFR

Column: 13567_2023_1144_MOESM6_ESM.xlsx-19-No_genes_in_cluster
Genes (45): RHOT1, EIF3I, TWNK, RARS1, UPF3B, CHCHD3, POLR1C, MRPL39, MPHOSPH10, SNUPN, METAP2, SLC19A1, RPLP2, MDH1, NIPSNAP2, FKBP3, RPL28, RNPS1, MRPS22, SNRNP25, RPS19, ABHD12B, VPS16, C1QBP, EDEM2, RIOX2, NDUFS7, VPS33B, UTP11, UBE2E3, NUP85, MRPL38, SLC25A5, SRSF3, ST7, NCMAP, TIMM13, CALR, PTPMT1, MRPL44, BTF3L4, DNMT3A, SNRNP70, CDK9, ARPC5L

Column: 13567_2023_1144_MOESM6_ESM.xlsx-20-No_genes_in_cluster
Genes (39): AMPH, KIF1A, TNNC2, PHOX2B, PMS2, TDP1, MLEC, CSPG5, SLITRK1, NMB, RMI2, CHAT, BPHL, GRIN3A, DLX6, MAPK10, ZNF692, CHRNB4, CACNA1E, CNRIP1, CHRNA3, CORO2B, PGLYRP2, HS3ST2, TMEM163, PPP2R2C, TPBGL, IL1RAPL1, NSG1, RSRC2, SRRM1, SHMT1, EEF1A2, P2RX3, CHD1L, RFC5, SCN2B, MLLT11, SLC18A3

Column: 13567_2023_1144_MOESM6_ESM.xlsx-21-No_genes_in_cluster
Genes (38): CNOT4, TJP1, PPP6R3, ARHGAP21, MTM1, MAGI1, TESK2, LARP4B, CUL4A, JADE2, ARFGEF1, PARD3B, INO80, WAC, ESRRG, AFDN, GRHL2, SECISBP2, RREB1, KANSL1, SP3, DENND4C, RC3H1, SPRED2, KBTBD2, PSME4, HECTD4, USP8, KIAA0232, TRAK1, SACK1B, ZBTB26, ATXN7, BCL11B, TRAF6, ARHGAP32, PAWR, SIK3

Column: 13567_2023_1144_MOESM6_ESM.xlsx-24-No_genes_in_cluster
Genes (29): IKZF1, MGAT5B, SYK, LAMP3, PSTPIP1, RASSF2, WDFY4, MFNG, MYO1F, CCL5, CPN2, MYO1G, DOCK2, TLR4, RGS18, LCP1, HCLS1, P2RY8, CAPN3, GPR174, ITGB2, INPP5D, BANK1, PIK3R5, STAB1, FES, FYB1, PTPRC, BTK

Column: 13567_2023_1144_MOESM6_ESM.xlsx-25-No_genes_in_cluster
Genes (28): UBQLN4, NUGGC, TMEM11, SKAP2, HPCAL1, MPZL3, GTF2B, BAP1, HADHA, ZBTB48, SDE2, ARHGEF39, HKDC1, MMADHC, SIRT7, TST, HPS1, ACAD9, GPA33, BLNK, COTL1, DDX23, SPTAN1, MCMBP, PRKAB2, CIAO2B, PACSIN3, HADHB

Column: 13567_2023_1144_MOESM6_ESM.xlsx-26-No_genes_in_cluster
Genes (26): STRADB, MFN2, GLYR1, FNIP2, CPNE3, SAMD8, AKAP10, EDEM1, VAT1, GLS, KIF9, XRN1, PIK3C2A, EGFR, DUSP22, PTPRJ, FNIP1, PHLPP2, DNAJC13, H6PD, DST, DENND3, NHLRC3, SLC12A4, MFSD11, UPF2

Column: 13567_2023_1144_MOESM6_ESM.xlsx-27-No_genes_in_cluster
Genes (25): CDC26, CCNH, MRPL17, MOCS2, QNG1, POLR1E, COG1, UTP23, CSNK1D, MED10, NDUFAF2, KGD4, MST1R, TRAPPC13, CAVIN4, METTL24, ATG12, NUDT2, PUM3, MRPL50, PRPF4, NDUFS4, CHTF18, COX7C, TMEM267

Column: 13567_2023_1144_MOESM6_ESM.xlsx-28-No_genes_in_cluster
Genes (29): WDTC1, USP40, MTMR6, GALNS, MRTFA, MARF1, WIPF1, GOLGA3, SNAP47, CBLB, SLC6A6, SLC2A13, MAPK9, CHN2, ECPAS, WASHC4, TBC1D9B, UBE3B, KCTD5, EPG5, CPD, CMTR2, UBE3C, TBCEL, NARF, SNX13, USP30, TSHZ1, CDYL2

Column: 13567_2023_1144_MOESM6_ESM.xlsx-33-No_genes_in_cluster
Genes (22): TRIB1, JMJD6, DUSP8, PROSER2, LRBA, PTPRU, MITF, MAP3K14, BAZ2A, DNAJB9, RNF19A, CORO2A, PIK3CB, CHKA, ARID3A, MAP3K21, SF3B1, MYO1E, CASP7, DCBLD1, ARHGEF26, COBL

Column: 13567_2023_1144_MOESM6_ESM.xlsx-40-No_genes_in_cluster
Genes (17): SLN, ANP32B, CNTN6, FRA10AC1, SEPHS1, HSPA14, GRAMD1B, TMEM260, NOP58, HNRNPA2B1, SLC6A13, NT5DC1, THRAP3, MTRF1, MTRF1L, HNRNPA3, NUCLEOLIN

Column: 13567_2023_1144_MOESM6_ESM.xlsx-41-No_genes_in_cluster
Genes (15): MRPL3, CCT7, SNRPD1, GTPBP10, HDDC2, BIVM, TRNT1, LSM5, ESF1, MCTS1, ORC3, KLHL15, MRPS31, GTF2H3, CALN1

Column: 13567_2023_1144_MOESM6_ESM.xlsx-46-No_genes_in_cluster
Genes (12): ACOT7, SYCE3, COQ5, SPTB, CLIC3, ACADL, NAXD, ECHDC2, MID1IP1, SLC17A9, DLGAP4, CASC3
